Gene lists read by software from the paper's tables and supplementary files (Rummagene). Names were converted to human gene symbols, whatever the organism studied; row order is not kept.

Genes (26): B3GAT1, CD226, CD69, FUT4, GAPDH, GFAP, HLA-E, HLA-G, ICAM1, KIR2DL1, KIR2DL3, KIR2DL4, KIR2DS2, KIR2DS4, KIR3DL1, KLRC1, KLRK1, MICA, MICB, NCAM1, NCR3LG1, NECTIN2, NES, PECAM1, PROM1, VIM
Column: Table_1.docx-0-Antibody
Caption: Click here for additional data file

Genes (13): FUT4, GFAP, HLA-E, HLA-G, ICAM1, MICA, MICB, NCR3LG1, NECTIN2, NES, PECAM1, PROM1, VIM
Column: Table_3.docx-0-Unnamed_0
Caption: Click here for additional data file

Paper: PMC6015895
